Paper: PMC11310048
Source: Rummagene, which extracts columns of genes from supplementary tables. Genes are given as human symbols even where the study used another organism, and not in the table's order.

Column: fphar-15-1388753.nxml-TABLE_1-Gene
Genes (10): APOA1 APOE GAPDH IL10 IL18 IL6 INS LEP NLRP3 TNF
